Paper: PMC11399026
Source: Rummagene, which extracts columns of genes from supplementary tables. Genes are given as human symbols even where the study used another organism, and not in the table's order.

Column: tau-13-08-1472-supplementary.pdf-0-Unnamed_0
Genes (36): ABCC4, ADRA2A, ALB, APP, CABLES2, CBX5, CDK2, CLU, CXCL5, DGKD, DOCK1, DOCK7, EIF2AK1, F8, FLNA, GATA5, GNAI1, GNB3, GNG3, GP1BB, H3-3A, H3C15, HBA1, HGF, IFNA16, IFNA8, ITGB3, JAK2, KIF18A, KIF21A, KIF2A, KIF5A, KLC2, LEFTY2, MAFK, MFAP3L

Column: tau-13-08-1472-supplementary.pdf-0-Unnamed_1
Genes (36): ABHD12, ADRA2B, ALDOA, ARRB1, CALM1, CCL5, CDK5, COL1A1, CYB5R1, DGKE, DOCK10, DOCK8, ENDOD1, FAM3C, FN1, GATA6, GNAI2, GNB4, GNG4, GP5, H3-3B, H3C2, HBB, HMG20B, IFNA17, IFNB1, ITGB5, JMJD1C, KIF18B, KIF21B, KIF2B, KIF5B, KLC3, LEPROT, MAGED2, MFN1

Column: tau-13-08-1472-supplementary.pdf-0-Unnamed_2
Genes (36): ABHD6, ADRA2C, ANXA5, ARRB2, CALU, CD109, CENPE, COL1A2, CYRIB, DGKG, DOCK11, DOCK9, F13A1, FCER1G, FYN, GLA, GNAI3, GNB5, GNG5, GP6, H3C1, H3C3, HBD, HRG, IFNA2, IGF1, ITIH3, KDM1A, KIF19, KIF22, KIF2C, KIF6, KLC4, LGALS3BP, MANF, MFN2

Column: tau-13-08-1472-supplementary.pdf-0-Unnamed_3
Genes (36): ABL1, AHSG, APBB1IP, ASAH1, CAP1, CD36, CFD, CRK, DAGLA, DGKH, DOCK2, ECM1, F2, FERMT3, GAS6, GNA11, GNAQ, GNG10, GNG7, GP9, H3C10, H3C4, HBE1, HSPA5, IFNA21, IGF2, ITIH4, KIF11, KIF1A, KIF23, KIF3A, KIF9, KNG1, LHFPL2, MAP3K7CL, MGLL

Column: tau-13-08-1472-supplementary.pdf-0-Unnamed_4
Genes (36): ACTB, AK3, APLP2, BCAR1, CAPZA1, CD63, CFL1, CSK, DAGLB, DGKI, DOCK3, EGF, F2R, FGA, GATA1, GNA12, GNAS, GNG11, GNG8, GRB2, H3C11, H3C6, HBG1, IFNA1, IFNA4, IRF1, ITPK1, KIF12, KIF1B, KIF25, KIF3B, KIFAP3, LAMP2, LY6G6F, MAPK1, MICAL1

Column: tau-13-08-1472-supplementary.pdf-1-MLH3
Genes (23): NAP1L1, P2RY1, PDPN, PIK3CA, PIP4K2A, PRDX6, PRKCA, PROS1, PTPN6, RACGAP1, RARRES2, RHOG, SELP, SH2B2, SPARC, SYTL4, TGFB3, TMX3, TSC22D1, TUBA4A, TUBB4A, VCL, WDR1

Column: tau-13-08-1472-supplementary.pdf-1-MMD
Genes (23): NFE2, P2RY12, PECAM1, PIK3CB, PLA2G4A, PRKACA, PRKCB, PRUNE1, QSOX1, RAD51B, RASGRP1, RNF11, SERPINA1, SH2B3, SPP2, TAGLN2, THBS1, TNFSF4, TTN, TUBA4B, TUBB4B, VEGFA, WEE1

Column: tau-13-08-1472-supplementary.pdf-1-MMRN1
Genes (23): NHLRC2, PCDH7, PF4, PIK3CG, PLCG2, PRKACB, PRKCD, PSAP, RAB27B, RAD51C, RASGRP2, RSU1, SERPINA3, SHC1, SRC, TAX1BP3, THPO, TOR4A, TUBA1A, TUBA8, TUBB6, VEGFB, WIPF1

Column: tau-13-08-1472-supplementary.pdf-1-MPIG6B
Genes (23): NRGN, PCYOX1L, PF4V1, PIK3R1, PLEK, PRKACG, PRKCE, PTGS1, RAB31, RAF1, RBSN, RUFY1, SERPINA4, SIN3A, SRGN, TBXA2R, TIMP1, TP53, TUBA1B, TUBAL3, TUBB8, VEGFC, YPEL5

Column: tau-13-08-1472-supplementary.pdf-1-MPL
Genes (23): ODC1, PDGFA, PFN1, PIK3R2, PLG, PRKAR1A, PRKCG, PTK2, RAB5A, RAP1A, RCOR1, RYBP, SERPINE1, SNCA, STX4, TEX264, TIMP3, TPM1, TUBA1C, TUBB1, TUBB8B, VEGFD, YWHAZ

Column: tau-13-08-1472-supplementary.pdf-1-MPP1
Genes (23): OLA1, PDGFB, PGRMC1, PIK3R3, PPBP, PRKAR1B, PRKCH, PTPN1, RABGAP1L, RAP1B, RGS10, SCCPDH, SERPINF2, SNN, STXBP2, TF, TLN1, TRPC3, TUBA3C, TUBB2A, VAV1, VPS45, ZFPM1

Column: tau-13-08-1472-supplementary.pdf-1-MYB
Genes (23): ORM1, PDLIM1, PHACTR2, PIK3R5, PPIA, PRKAR2A, PRKCQ, PTPN11, RAC1, RAPGEF3, RHOA, SCG3, SERPING1, SOD1, STXBP3, TGFB1, TMEM140, TRPC6, TUBA3D, TUBB2B, VAV2, VTI1B, ZFPM2

Column: tau-13-08-1472-supplementary.pdf-1-MYLK
Genes (23): ORM2, PDPK1, PHF21A, PIK3R6, PPM1A, PRKAR2B, PRKCZ, PTPN12, RAC2, RAPGEF4, RHOB, SELENOP, SH2B1, SOS1, SYK, TGFB2, TMSB4X, TRPC7, TUBA3E, TUBB3, VAV3, VWF, ZNF185
